Source: Rummagene, which extracts columns of genes from supplementary tables. Genes are given as human symbols even where the study used another organism, and not in the table's order.

Genes (11): MUC19 LRRK2 FSIP2 GSE1 OTOGL SRRT KIAA1217 SCN5A FNDC1 TOPAZ1 PKD1L2
Column: Data_Sheet_1.docx-1-Gene
Caption: received immunotherapy and who had MUC19 mutation data. Their clinical characteristics are presented in **Supplementary Table 1**  Click here for additional data file

Paper: PMC8019943
